Paper: PMC13336371
Source: Rummagene, which extracts columns of genes from supplementary tables. Genes are given as human symbols even where the study used another organism, and not in the table's order.

Column: ADVS-9999-e76039-s001.docx-1-Target_gene; ADVS-13-e76039-s001.docx-1-Target_gene
Genes (5): ITGA3, ITGA6, EPHA2, NOTCH3, GAPDH
